Paper: PMC8785650
Source: Rummagene, which extracts columns of genes from supplementary tables. Genes are given as human symbols even where the study used another organism, and not in the table's order.

Column: Table_3.xlsx-Table_S3-Table_S3_Detailed_function_of_important_genes
Caption: immunity and T cell activation/migration/costimulation-related DEGs, refer to the GeneCards (http://www.genecards.org/) database (21) and **Supplementary Table S3**  Detailed function of important genes  Click here for additional data file
Genes (12): GRN, ITGB2, BPGM, IL17RA, NEO1, SKAP2, CXCL3, QSOX1, HSP90B1, CXCL8, IL17A, FAF2

Column: Table_5.xlsx-Table_S5-Unnamed_0
Caption: as PBS 1~2 times. Dyed antibodies were provided by Abcam and Invitrogen suppliers ( **SupplementaryTable S5**)  Antibody list for Mass Cytometry  Click here for additional data file
Genes (12): ICOS, PTPRC, CD4, NCAM1, CD14, CCR4, CXCR5, CCR7, CD19, CCR5, CD8A, CD33
